Source: Rummagene, which extracts columns of genes from supplementary tables. Genes are given as human symbols even where the study used another organism, and not in the table's order.

Genes (9): IL6, TLR5, IL10, TLR6, TLR2, NOS3, TLR4, TLR1, TLR9
Column: ijmsv10p1199.nxml--Name
Caption: with Stage 1 and those with Stage 2 and higher (p< 0.05 each) (Table **6**)  Expression of TLR, NOD, NOS, and cytokines in patients with endometriosis stage 1 and with stage 2 or higherMeanTLR1TLR2TLR4TLR5TLR6TLR9NOD1NOD2iNOSeNOSIL-1βIL-6IL-8IL-10IL-12IFN-ɤTNF-α

Genes (11): TLR9, TLR5, IL10, IL6, NOD1, TLR4, TLR2, NOD2, TLR1, NOS3, TLR6
Column: ijmsv10p1199.nxml--Unnamed_0; ijmsv10p1199.nxml--Unnamed_1

Paper: PMC3739019
